Source: Rummagene, which extracts columns of genes from supplementary tables. Genes are given as human symbols even where the study used another organism, and not in the table's order.

Genes (1483): HSD11B2 MAN1A1 IGF1R IL4R FLI1 DFFA TSPAN7 PTRH2 PRTFDC1 CACNA2D2 MCL1 CHEK2 PTPRF TNFSF13 GTF2H1 SPINT2 CCL4 BTBD3 SRP54 TCP11L2 ANKRD1 ETS1 EVL KARS1 SORT1 CHGB SPARC CCNG2 KRT2 FAIM GAP43 TRIM42 FLG EPCAM PDX1 MEAK7 APEX1 NSF SLC2A1 CYLD BIRC2 TXNRD1 DSP CDC20 PAOX PSMB9 UGDH SSR3 ATF1 TRAP1 KRT32 ZNF37A ADAM19 TOR1A RPL7L1 BCL2A1 EXT1 CXCR4 TRIP13 STAP1 SYNJ2 IL6 BID TFPI2 RNF13 GJB2 ADIRF CAPN2 TAT CD14 TRIM31 RASA1 PAWR ITGA4 PRPS2 MAPKAPK2 RXRA CD52 PGC DNAAF11 EPB41L2 BIRC5 ZSCAN12 USP6NL CSF1 TRAF1 CREB5 RAB14 GJA1 HSPA2 YBX3 BCL2L1 CSNK1D GTF2IRD2 SPINK1 F9 CD86 PPARG NFKBIE PSMD5 CTSC WT1 PDZD11 TCIM RAD50 RAB11A DNMT3L INHBA ARHGAP5 UTP15 CASP1 BAK1 MT-ND4 RNF24 EXOG XRCC6 NOC4L HLA-DRA CRABP2 ITM2A ITGB2 CCNF SDC2 RGS2 CPA3 C3 JAK1 MSRB2 STAT3 CDKN2A EFNA4 FSCN1 HLA-G ZFYVE16 PTGIR DAZ4 TP53I11 TP53I3 PAPLN HOXA10 SMAD4 KLF11 CAV1 SLC2A3 ACKR1 KLC1 PEX3 BRMS1 GPRC5D HNF4G KLF5 UBE2N PLAU CENPE LGALS9 ABCA3 DKK1 S100A9 SERPINA1 MERTK PCDHGB2 GATA3 CASP8 ORC2 BECN1 CCDC198 RPL6 FOXO3 GSTA1 SLC52A3 GRB2 AFAP1 HMGA1 ZFP36 P2RY11 DHRS3 CAMK2G KLK3 CLK1 HOXC13 AZGP1 MAP2K6 FKBP2 TP53AIP1 ATF3 KIF3A IFNA2 COL1A1 TOMM20 CCL3 C9 GLI1 SLC44A1 BCL2L12 IGFBP5 HSPE1 TTC38 EEF1A2 PLCG1 SERPINB4 KRT8 MIX23 SOX4 RAD51 FASLG HMGB2 SORL1 CCNA1 CLC INSR CDC73 TRA2A SLC48A1 POLL UBA3 PTP4A1 TNF TCF12 RPN1 ICAM3 NFKBIB RAB5A NPTX2 PXDN ZEB1 EPX BCL6 CCL5 CHI3L1 IGF1 OBSL1 GET3 TST MMP11 YWHAH TOB1 CASP7 GIT2 HSPA4L PRDX2 EIF5 NEK6 ALDH7A1 CLDN4 HLA-B FOSL1 ADAMTS1 SATB2 ANO10 VEGFA HSPA8 NDUFB4 GATA2 CFLAR PRP4K MTA1 ARHGEF18 HSF2 CREB1 CADM3 CXCL8 NRARP PFDN5 S100A8 NIFK UCHL1 GSR PFDN4 AKR1C1 TIMP1 EPB41L3 TGS1 SERPINB8 GABBR2 LTBP2 DAD1 ASNS GTF2H4 BPI STARD10 SEMA3C SERTAD2 TNFAIP6 CYP39A1 CAPNS1 KRT5 TRPM4 TCTN3 RFC1 SELENOM ELK1 SFRP4 ELAVL4 MRPL43 PRKCB CTNNA1 SULT1A1 NGEF CDC25B TGFBI SMAD5 FABP3 CEBPB HBEGF F3 TOP2A KRT13 IFITM2 MACROH2A2 MLH1 RAB35 PRKCD STAT1 MAOA FOXS1 H2BC21 LY6E CDKN1B MAPK6 SELENOH H4C6 SRRT HS6ST2 ESD MAFG PLK2 RARG NTHL1 TNFSF10 BCL2L11 RAPGEF5 IFT57 DDOST IL2 CNOT2 POR RNF5 SMC4 PPIH USP19 BIRC3 YARS2 PRDX3 TRPV1 RNF6 POLD1 CCL23 AQP9 PEX14 ASH1L MAP7 ITGB4 CSDE1 SLCO3A1 SLC6A5 HSPA1A CD44 LGALS7 AMHR2 NR3C2 GPM6A KRT6A PLAT NGF CFB MAPK9 ASS1 XRCC1 OS9 CDKN3 GAPDH GSTM2 PTP4A3 CYB5R3 ETV6 FGFR4 SP1 BAG3 PLCB1 HTRA1 CCNG1 H4C16 GSTO1 PIK3R2 PAPSS1 IKBKG PRSS1 FOXO3B SLC38A2 MAP2K3 CDC25A PIR TGFB3 CMTM8 MYO1B NFKB2 MT2A SPRR1A DPP3 RPA2 G0S2 EIF4E BTBD2 IER2 COG3 CALM1 FOXRED2 RACGAP1 CASP3 TNFRSF10B IGFBP1 SFN CASP8AP2 DUSP4 CD5L APOA4 VARS2 EIF4B RAB27B PHLDA2 MAPRE1 ADAM12 USP8 IQCH SSR2 CAPZA1 POLG CCNC ZKSCAN5 SOX30 IGFBP2 BRD1 SOX18 TCN2 ITGB1 ICAM1 CASP6 ME1 NFKB1 MARK3 NEDD9 ARNT PDCD6 NAB2 GRAMD2B RPS15A TPR TANK NQO1 RNASEH2A LTC4S MAFB YARS1 PRKD1 HSPB1 IL1A ANK3 MAPK14 TNFRSF1A RFC5 TMEM50B VWF RAB6A TRIM24 NID1 KRT7 EPO GPX1 GMNN UCP2 PIP5K1B ZMYM2 SACK1A PLAAT4 TKT EPHA2 TYMS UQCRC2 CYP1A1 ITGB7 SPINK4 DNAJA3 CXCL1 DUSP6 LGMN PDGFRB TTLL4 SQSTM1 TNFRSF25 GSTM1 CCND3 PSMA3 RPL23 F2R CALCOCO1 RSL1D1 HSPA5 NREP DFFB ALDOC CAST S100A10 HIPK1 CD55 EIF4A1 PMS2 P4HA1 GPC1 KLF8 ERC2 CRIM1 ATP1B3 PSMB5 MT1E SRF ACTB LHFPL6 BAZ1B CTSW MT-ATP6 ANKRD12 EPAS1 IL18 TPI1 FANCG NME1 RAB11B LMNB2 GNAL PDGFA DNAJA1 TM4SF1 CEBPE IL10 PC MET TSC22D3 NCF2 PTPRG PPM1G NPAS1 MT1M CRH PKIA RFC2 ATF4 ATP2B1 TCF4 GIMAP6 MAD2L1 SELENOK ATP5F1D IL12B PDPK1 SHC3 WNT5A TEK ODC1 ZNHIT3 SLC1A2 CLIC4 CORO1C GADD45B E2F3 KLK7 ZAP70 DYRK1B TFAP4 MYO6 CITED2 ARHGDIA PRKAA1 KRT10 GCLM KRT19 BAMBI PI4KA GCLC CCL1 EIF2S1 CYP1B1 SGCD RTN1 RAPGEF4 ALDH3A1 SMS ADAM2 PLAAT3 CEBPA IL12A IFITM1 SPRR1B MRPL15 CDH2 WNT2 PHLDB2 TACSTD2 SCPEP1 VNN1 ANAPC2 PTGDR2 POU2F2 IFITM3 TFAM KEAP1 NFIX ALPI MGRN1 CSNK2B UBE2A MRPL12 AKAP12 BLZF1 GBA1 BAG1 DAXX MAT2A KCTD12 BCR OGT SMAD6 ADAMTS16 GSTA2 SRXN1 SERPINB1 XRCC2 PDLIM7 HLA-F CENPA ILK PPP1R42 PSMB1 ZMYND8 FRK MARCKS ATP1B1 AHR IL1R2 DAPK1 FYN CASP10 DLX2 KRT6C RBL1 DEDD2 HSPB8 ACAA2 CLTB NEU3 MPL DIO2 ABCC4 TSC1 RNF32 XRCC3 SLC15A1 MSH2 IFIH1 TFAP2C HCRTR1 AKT1 HOXD8 ITGAV ORC4 MSH5 COPS5 PPP1R15A STX2 POLB GBP1 CASP2 CYP7B1 CD59 WDR12 LIF VHL PDCD4 TNFSF8 AKR1B1 SCT ZNF682 KIF21B COX6A1 SHB RPS27A TIMP2 ESR1 CLU RPS6KA1 GSTT1 SLC30A1 PIGK ARID5B PTGER4 MPO CTTN CARS1 HSPD1 SMARCA1 LRPAP1 CST3 UAP1 PSMA4 SPRR2A CYP3A4 CAPZB GDF15 ST8SIA5 ELL2 CTSH CSF2RB RHOU SSPN KYNU ITGB5 EMP1 MRPL39 C4B CCNA2 ELMO1 IFIT1 SGCB EFNB1 CD36 SLC27A3 VEGFD PSMD1 NCK1 LTF DDB2 DDIT3 PGF REL MCF2 RPN2 EEF1A1 FN1 RAD23A CD24 IFI16 FAU PECAM1 IFI30 MMP9 EIF4A3 MYBL2 EP300 NR2F6 HILPDA GTPBP2 TRIB3 LIG1 TGFB1 CCNE1 AP3S1 NRGN CYB5R2 IL4 L1CAM RAB1A SCAMP5 NEK4 TPT1 CRADD TIMP3 SLC14A2 MYL9 PLG ETS2 MT1HL1 INHBB PIK3CA HSPB7 APP TRAF3IP2 JUND FNBP1L TSPAN31 LTA ERCC1 MMP1 CES2 TUBB4B MT1G FMR1 NOS2 USP4 IGFBP4 NUDT18 HSPA1L NEK9 RAC1 NOVA1 CYP3A43 GBP2 IGF2 SDHA MRPS16 PKD2L2 SHPRH HGF FANCC BRCA1 CD70 UBC MLLT11 GPX2 NUCLEOLIN CREM DNAJB9 WSB2 MAPKAPK3 FZD1 APAF1 SMAD3 APOB MYLK MGLL REV3L SLC5A12 HSD17B7 SLC67A1 CYBRD1 MDM4 F11R NFATC4 KRT18 PSCA RBMX HSD17B2 RYK STATH WDR75 GLA DMRTA2 ITGAM SQOR TNFRSF1B RORA PRCP CPT1A DEFA4 MYCN STAB1 HSP90AB1 CORO1B FGFR2 GSN CDKN2B HMOX1 RAB3A DYNC1H1 MAFF DNAJB1 FAS CA2 CSNK2A1 STK25 P4HB TFRC SOD1 BNIP3 HDAC2 GLUL PLEKHO1 XPA MXRA7 FADD HK1 CD74 HSF1 HTR3A ATG7 MT3 ALK AGR2 FLT1 ZNF771 AMOT CDK1 TGFB2 ZWINT FEN1 HSPA6 ADCY9 ARHGDIB LAMC1 IGFBP3 ALDH1A3 CCN2 EGFR PEA15 EPHA1 XPC ARHGAP35 AQR MAPK1 SLC9A1 ALDOA TGM1 EGF PRLR TACR1 SUSD5 NR1I2 APBA1 IFNGR1 CYP26A1 RASSF8 NEFL NCOA2 TRIM16 COX6A2 ELK3 ABCF1 TALDO1 SERPINH1 NCF1 BCO1 IER3 SELP MT1H RPL17 NR3C1 CDH1 RAN ERCC5 ADAMTS18 KLRF1 CELA2A EGR1 PDE4DIP NMBR TMEM158 H2AX PAQR6 COL6A2 KITLG H2AC6 NUCB2 HSPA9 ALDH6A1 MSC AGO1 CCL15 HOXA5 KRT1 KCNH2 SP3 CHMP5 PURG ABCC1 PTK2 UBE2D1 UBA1 GSTM3 COL8A1 SNRNP70 IVL CYP19A1 NAPB SYN3 BLVRB PSMA5 IGFBP7 SAA2 CCN1 PGAM1 CCNB1 NDFIP2 CCNB2 DNPEP WNT11 WEE1 GDNF NOS3 LBH ALAS1 IL5RA MMP28 EPHB4 GLRX EIF4A2 MRPL22 TFF1 MMP14 INSM1 PNP IL11RA HMGN2 HNRNPC ESR2 COPA STOM HSPA1B MAP2K4 NHERF1 NSD1 ROBO1 SPTAN1 INPP5B SIVA1 RASSF1 PRSS8 HOMER3 MYBL1 SV2B LAT CXCL2 RAD52 PTMA ARL6IP1 GADD45G AKT2 UPP1 DNAJA4 ATP8A1 RUSF1 HIF1A PCNA GZMA MAPK4 RPL7 MAPK7 RB1 DNMT3A GSTP1 SLC20A2 GSTM4 SLC7A7 SYT5 PSMC6 PDE4A PEX5 HCK CCDC102B SLC1A4 EFNB2 GATA6 POLR2E C1QTNF6 FASTK APOL3 CTSB LDHB MUS81 RARA IKBKB CLGN MDM2 TTR FAM110B CCND1 ACHE LSP1 CTSA DNAJC9 CDKN1A NPAT NUP88 JUP CEP57 GPX3 ABCC3 PDZD2 ANPEP CYBA PKNOX1 DUSP28 MAPK8 TSSC4 PPP1CB ANXA2 CIT PGK1 PTEN MT1A NFKBID TFF3 IFNG GALR1 ZFP36L1 PRDM2 DHFR PGR N4BP1 THEM4 GGA3 PLAUR EYA4 EPHX1 SERPINE1 COLEC10 PRDX1 FBXL7 IRF3 RNF144A BACH2 PDSS1 CD1D RPS6KB1 MTRF1 MCM7 CP H1-0 IL11 NBEA DOHH MGMT HAS2 RAP1B BDNF DDHD2 NRIP1 LHPP HRAS PRKAR1B NFX1 H3-4 PAFAH2 CYCS ITGA2B IL1B SLC16A1 FOSB HDAC9 PTGS2 CHST6 DNMT1 PSMC2 TLR4 KRT82 TERF1 PRR16 GABPB2 SLC15A4 ABCG2 NOTCH2 EGLN3 BHMT ERCC8 GPER1 MYCL ASPN SRSF5 PML TNC MAP3K8 BRCA2 IL1RAP CDC42BPA TAGLN ZNF334 GDF9 TP73 PLXNC1 TYK2 POLE ABCB1 ITGB6 ISG15 NFE2L1 DAB2 QTRT1 RPL13A CSNK2A2 ERBB2 CBX8 ARL6IP5 NR2F1 TERT ZFAND5 PRKG1 ZW10 IL24 CHUK HTATIP2 NIT1 ANXA1 TAC1 PIK3R1 MAPK10 CDK4 F7 CCL2 TERF2 NAT1 BMP4 BAD IFRD1 EREG ABCC2 UNG PRG3 N4BP2L1 SNX17 RAP1A MMP10 XK MSH6 TAPBP PABPC1 FOS MT1X PRMT1 TNFAIP3 GTF2H2 SLC2A4 EDN1 KCNK10 GSTZ1 OSCAR AREG CALR NR4A1 UBE2B BAX FHL1 CSRP3 RBP1 TNFRSF9 BHLHE40 ACOT1 FST HSPA4 FABP5 TENT5C PLK1 A2M ATF2 NFKBIA RAB5B SEMA5A TXNDC17 PIM1 ATR NDUFAB1 RHOB NR1H2 CAV2 ID3 PTTG1 UBA7 FXR1 WNT1 ERCC2 CUL3 EIF2B4 RARB MRPL33 CAT ATM CTSD INSIG1 CCND2 KLF4 FGF21 ENDOG WDR82 CKM TNFSF11 PRKCA MAPK11 VDAC2 CH25H HYOU1 AR CX3CL1 EIF2S3 IL6ST PSMB6 TMSB4X GNB2 CTSV FTH1 CDV3 ELAVL1 ANAPC1 CYTL1 NDUFAF1 AS3MT CASP9 ABL2 PDE4B BCO2 SLC7A5 THBS1 KIT MCF2L SMAD7 SRC CD40LG PCSK5 ADAM30 ELMO3 MMP2 MATK RERE MTF1 HMGCS1 DAP3 IL2RA NFE2L2 CPA2 GSTA4 H1-4 NAV3 TP53 ARL4C ELF3 MAPK3 PSMD13 MAPK12 GSS RET KDELR2 NCOR1 SH3GL2 GPX4 MAP2K1 EIF2S2 RELA CHFR MYRIP VBP1 SERPINC1 FYB1 XIAP LHX6 IL13 KRAS H2BC14 SPICE1 CBX3 NGDN PIGO RPL18A ARMC9 CREBBP KLF2 POLR1H PTPN11 PBX1 UQCRFS1 LPL PARP1 TCF7 ZFAND2A TGFBR2 DNMT3B RPUSD4 FGFR1 ANAPC4 COBLL1 SOD2 FZD2 CPVL VDR HYAL1 DEFA1 PSMG2 DUSP1 CKAP4 TNFAIP8 ST6GALNAC4 AFP TCIRG1 HLA-C PTBP3 AURKB IGF2R ABL1 IDS CDC16 PRKACA RPS6KA5 GSTM5 CIDEB SELENOT UBE2L6 G6PD CHEK1 FBLN5 CSH1 FOSL2 VIM ITGB3 EIF2A SMAD1 UBE2C CFHR1 MXD1 BTG1 FGF2 SCGB2A2 TIA1 PSMC3 MMP13 JUN ITIH3 CLEC7A SIGLEC6 PRNP RRBP1 PYGB FOLR2 CAPN10 MCC SELENOS TSC2 TRMT1 FGF5 EPB41 PPP1R3C HOXD4 PTGFR SGK1 IL7 CSPP1 ALOX5AP EPHA5 ERBB4 OGG1 MNAT1 SDC4 AKR1C3 MRPS5 DDIT4 NUP107 KAT6B WNK1 MAFK TNFRSF12A MAP1LC3B RSAD2 MRPL2 NKTR GADD45A TRAF3 JUNB AP1S1 MYC SLC43A2 BMP2 SMN1 ELK4 GSTT2 SULF1 MED21 PSMB8 UBE2V2 ATP5F1A IRF1 DNAJB4 IL12RB2 ERBB3 ALG13 MRPS17 ITGB3BP UBE2K ID1 ID2 HSP90AA1 CTNNB1 RPS27L YES1 DBP TNFAIP2 TXNIP BNIP3L BLVRA MCM2 MIF FTL CCR7 CKB FGR MAPK13 KRT15 H4C3 SNAI2 GRK4 BCL2
Column: BBI-4-supplementary.xls-CTD_-_Arsenic-Annoted_Genes-Gene_Symbol
Caption: arsenicals (Medical Subject Heading Identifier [MeSH ID]: D001152) were retrieved on May 10, 2010 (**Supplementary Data**)

Genes (79): MAPK9 ASNS ZSCAN12 ZKSCAN5 SERPINA1 CASP8AP2 GSTO1 RAC1 BRCA1 CCDC198 XK KLK7 TSC2 SIVA1 VWF NCOR1 ABCC4 ZMYM2 ITGA2B TSC1 ABCC1 ATM PHLDB2 EEF1A1 BCL2A1 TFRC CAST NFKBIE P4HA1 WNT2 ERCC5 PFDN5 VHL HLA-C A2M KIT WEE1 PIR ABCC2 CD52 XPC RELA BTBD2 IL4R CASP2 LDHB FST AKR1C3 GJA1 IL4 PDE4DIP TLR4 SPINT2 CDH1 NFATC4 ERCC8 NOS3 PPIH MSH5 LTA PECAM1 ZNF334 SELP NMBR ALDOA GSTA1 CD36 ATR ERBB3 TNFAIP8 GRK4 PRKCD BAG3 FHL1 BRCA2 IGFBP7 RRBP1 PRDM2 CYCS
Column: BBI-4-supplementary.xls-SNPs3D_-_Substitutions_from_Cys-Gene_Symbol
Caption: arsenicals (Medical Subject Heading Identifier [MeSH ID]: D001152) were retrieved on May 10, 2010 (**Supplementary Data**)

Genes (142): HLA-C NFX1 SERPINE1 PDE4B MSH5 BCR CASP9 SLC7A7 GSR SAA2 PRKCD KRT8 PSMD13 CHEK2 PIGO PPP1R15A HSPA8 GPX2 GSS MAPK12 ERBB2 PSMB9 CYCS RRBP1 MSH2 ABCB1 AFAP1 MAPK6 PLCB1 FOLR2 RPL18A CDK4 CHUK KIT PGK1 ELMO3 ACKR1 INSR POLE EEF1A1 CP SLC15A1 DNMT3B ZNF334 EPB41L3 ATM KRT7 PRKACA H4C6 MPO LY6E GALR1 COL1A1 WEE1 ALDOA NOS2 RAC1 SLC67A1 MET PCSK5 ERCC8 CASP1 LRPAP1 MGMT PTPN11 ABCC3 BRCA1 GSTT1 OGG1 CKAP4 BHMT CYBA HTRA1 HSD11B2 GTF2H4 PARP1 OBSL1 POLD1 CMTM8 KRT32 SERPINA1 PRDX3 RET CTSC TSC2 USP4 SDHA PAPSS1 NOS3 FST ERCC5 PTGIR HIPK1 MYC BRCA2 UCP2 C4B VHL MCM7 LTF BPI MYLK AREG POR CD74 CCN2 POLG CTSH MEAK7 MYO1B PLK1 CYP19A1 EGFR RUSF1 TAGLN TNFAIP3 TGM1 RFC2 TRIM31 PDE4DIP PDLIM7 ASNS AKR1C3 GPM6A EPHX1 GSTO1 CDC42BPA MLH1 TCF7 PI4KA KITLG CASP10 ADAMTS16 RPL13A NEDD9 TGS1 DSP CREBBP HLA-B ANPEP PSMB5 SMAD6
Column: BBI-4-supplementary.xls-SNPs3D_-_Substitutions_to_Cys-Gene_Symbol
Caption: arsenicals (Medical Subject Heading Identifier [MeSH ID]: D001152) were retrieved on May 10, 2010 (**Supplementary Data**)

Genes (6): IL4 TFRC TLR4 HLA-C FST KLK7
Column: bbi-2010-099.nxml--Gene_symbol
Caption: genes (9 protein isoforms) were identified to result in breakage of a disulfide bond (**Table 6**)  Non-synonymous SNPs that predict potential region of arsenic-binding to vicinal cysteinesFSTHLA-CIL4KLK7TFRCTLR4

Paper: PMC2964045
